Paper: PMC12816460
Gene lists read by software from the paper's tables and supplementary files (Rummagene). Names were converted to human gene symbols, whatever the organism studied; row order is not kept.

Column: 12672_2025_4271_MOESM1_ESM.xlsx-Sheet1-Gene
Genes (705): A2ML1, ABCA2, ABCA8, ABCA9, ABCD2, ABHD4, ABLIM1, ACACB, ACKR3, ACO2, ACSL6, ACY3, ACYP2, ADAP1, ADCYAP1R1, ADD3, ADHFE1, ADORA1, ADRA1A, AFF3, AFG1L, AFG3L2, AGBL4, AGK, AGMO, AGT, AHCYL2, AIM2, AK5, AKAP9, AKR1A1, AKR1C3, ALAD, ALDH1A1, ALDH4A1, ALDOC, ALG1, AMER2, AMZ2, ANK2, AP1B1, AP1S1, APBB1, APCDD1, APLF, APLNR, APLP1, AQP1, AQP4, ARFGEF3, ARHGAP23, ARHGEF10, ARHGEF4, ARMC2, ARPC1A, ASPA, ATF3, ATP13A4, ATP5F1D, ATP5MC1, ATP5ME, ATP5MF, ATXN7L1, AUTS2, B9D1, BBOX1, BCAS1, BCAT1, BCKDHB, BCL7B, BCO1, BDH2, BMPR1B, BOK, BRINP2, BRSK1, BTBD17, BUD31, C10orf90, C16orf89, C1orf54, C3orf18, C8orf34, CA14, CA2, CACNA1C, CACNA1E, CAMK2G, CAMK4, CAMKK2, CAPN3, CAPS2, CARMIL1, CARNS1, CAT, CC2D2A, CCDC146, CCDC152, CCDC30, CCDC80, CCL3, CCL3L3, CCL4L2, CCS, CD274, CD28, CD38, CDC42EP4, CDKL2, CEACAM1, CERCAM, CERS1, CES4A, CFAP126, CFAP221, CFAP263, CFAP276, CFAP43, CFAP68, CFAP70, CHMP2A, CHN2, CHST1, CHST9, CIPC, CLCA4, CLDN10, CLDN11, CLDN5, CLECL1, CLYBL, CMTM4, CMTM5, CNDP1, CNGA3, CNP, CNTN2, CNTNAP1, CNTNAP2, COA3, COL9A1, COPS7A, COPS9, COX4I1, COXFA4, CPNE6, CPSF4, CRHBP, CRIP2, CRYAB, CRYL1, CSRP1, CST3, CTNNA2, CTNNA3, CYP2C8, CYP46A1, CYP7B1, DAAM1, DAAM2, DAPK1, DBNDD2, DCAF4, DCHS2, DCLK1, DCT, DDIT4L, DENND2A, DENND6B, DGKB, DGKG, DHCR24, DIPK1C, DLGAP1, DLL1, DMAC1, DNAAF11, DNAH17, DNAH7, DNAH9, DNAI4, DNAI7, DNAJA3, DNAJB2, DNER, DOCK9, DOK5, DPP4, DPP7, DPYSL2, DRAM1, DRC1, DRC11, DRC3, DRC9, DSCAM, DTNA, DUSP3, DYNC1I1, ECHS1, ECM2, EFHD1, EFR3B, EGFR, EGLN3, EGR1, EGR2, ELOVL1, ELOVL7, EML2, EMX2, ENHO, ENKUR, ENPP2, ENPP6, ENTREP1, EPHX1, EPM2A, ERCC1, ERCC2, ERMN, ERN1, ERO1A, ERP27, ETNPPL, EVA1C, EZR, FA2H, FAM107A, FAM13C, FAM161B, FAM167A, FAM229B, FBN2, FBXO44, FDX2, FERMT1, FGF1, FGFR2, FGFR3, FIS1, FN3K, FOLH1, FOXJ1, FRK, FUZ, FXYD1, GABBR2, GABRB1, GABRG1, GALNT15, GARNL3, GIPC1, GJA1, GJB1, GK, GLYATL2, GNA12, GOT2, GPD1, GPI, GPT2, GPX3, GPX8, GRIK1, GRM3, GSN, GSTK1, GSTM3, GSTZ1, H1-3, H2BC14, H3C11, H3C7, H4C11, H4C13, HAPLN2, HBEGF, HCFC1R1, HCN2, HDHD3, HEBP1, HEPACAM, HEPH, HEPN1, HHATL, HHIP, HIP1R, HMGCL, HMOX2, HNMT, HOXA10, HOXA4, HOXD10, HOXD8, HPR, HSBP1L1, HSD17B13, HSPA2, HSPB8, ID1, ID3, IFT22, IGFBP3, IGSF5, IL1B, IQUB, ITGA2, ITGB3, ITM2C, ITPK1, ITPKB, JAKMIP1, JAM2, KATNAL2, KAZN, KBTBD11, KCNIP3, KCNN2, KCNN3, KHDRBS2, KIAA0930, KIF1A, KIF1C, KIF6, KLHL32, KLK6, KLRC4-KLRK1, KRTAP21-1, KY, KYNU, L3MBTL4, LACC1, LACTB2, LAMA1, LAMA2, LANCL1, LANCL2, LDLRAD4, LGI1, LGI3, LGR6, LHPP, LIMCH1, LIPE, LLGL1, LRIG1, LRIG3, LRP2, LRRC17, LRRC34, LRRC3B, LRRC43, LRRC63, LYNX1, LYRM2, MAG, MAL, MAOB, MAP6, MAP7, MAPK8IP1, MAPK8IP2, MASP1, MAST4, MBNL3, MBP, MCTP2, MDH1B, MEOX2, MFAP4, MFN2, MFSD8, MGAM, MGAM2, MGAT4C, MGLL, MGST2, MLC1, MLIP, MMAB, MMACHC, MOBP, MOG, MORN2, MORN5, MPI, MRGPRD, MRO, MRPL20, MRPS15, MRPS17, MRPS33, MTMR7, MTURN, MYO5C, MYRF, NACAD, NAPA, NAV3, NAXE, NDP, NDRG2, NDUFA12, NDUFA13, NDUFA3, NDUFB1, NDUFB2, NDUFB3, NDUFV2, NEB, NECAB1, NENF, NEO1, NFASC, NFIL3, NHERF2, NHSL1, NINJ2, NIPAL3, NKAIN2, NKD1, NME5, NMNAT1, NPY, NR2E1, NR4A2, NRCAM, NRSN2, NSMF, NT5DC1, NTRK2, NTSR2, NUDCD3, OAT, OGDH, OGFRL1, OLFM2, ONECUT1, OPALIN, OR2L13, OR4N2, OSBPL1A, OSCP1, OXA1L, PACRG, PACS2, PADI2, PAIP2B, PALMD, PAMR1, PAQR4, PAQR6, PAQR8, PARD3B, PAX6, PCBD1, PCOLCE2, PCP4, PDE6B, PEPD, PER3, PEX5L, PHKA2, PHKG1, PHPT1, PHYHIPL, PIERCE1, PIEZO2, PIK3C2A, PIM1, PINK1, PINX1, PIR, PIRT, PLA1A, PLA2G4C, PLAAT4, PLEC, PLEK, PLEKHA6, PLEKHA7, PLEKHG1, PLEKHH1, PLPP1, PLPP4, PLPPR4, PLXNB1, PLXNB3, PNMA2, PNPLA4, POLR2I, POLR2J3, POLR2L, PON2, POU2AF3, POU3F4, PPARGC1A, PPIC, PPIL6, PPP1R14A, PPP1R16B, PPP1R1B, PPP1R3C, PPP2R2C, PPP5C, PRELP, PREX1, PRKAR1B, PRODH, PRR5L, PSAT1, PSD2, PSENEN, PSTK, PSTPIP2, PTDSS2, PTGDS, PTGES3L-AARSD1, PTPMT1, PTPRD, PTRHD1, RAB11FIP4, RAB29, RAB6B, RALGDS, RAMP1, RANBP3L, RAP1GAP, RARRES1, RASA4B, RASGEF1A, RASGEF1B, RASGRF1, RASGRF2, RASGRP1, RASL12, RASSF2, RAVER2, RDH10, REEP2, REEP6, REPS2, RERGL, RETREG1, RETSAT, RFX4, RGL1, RGMA, RGS1, RGS20, RHBDD2, RHBDL2, RHOU, RNASE1, RND1, RNF182, ROGDI, RSPH4A, S100A1, S100A13, S1PR1, S1PR5, SCARA3, SCN4B, SEC14L5, SEC61G, SELENBP1, SELENOW, SEMA3B, SEMA4D, SERPINA3, SERPINF1, SERPINI2, SFXN5, SGPP2, SH2D1B, SH3GL3, SH3GLB2, SH3TC2, SHISA4, SIDT1, SIPA1L1, SLC14A1, SLC15A2, SLC16A9, SLC20A2, SLC22A5, SLC24A2, SLC25A13, SLC25A20, SLC25A5, SLC31A2, SLC38A5, SLC39A12, SLC45A3, SLC48A1, SLC5A11, SLC7A11, SLC7A14, SLC7A2, SLCO1A2, SLCO1C1, SMAGP, SMARCD3, SMDT1, SMIM19, SMOX, SNN, SNRPN, SNTA1, SOX21, SOX9, SPOCK3, SPRED3, SPX, SRCIN1, SSPN, ST14, ST18, ST6GALNAC3, STK10, STK33, STMN3, STPG1, STYXL1, SUMO3, SYNC, SYNJ2, SYNM, SYNPO2, SYT9, TAFA5, TAPBPL, TBC1D20, TBCB, TCN2, TESK2, TF, TGFB2, THAP4, THRA, TIMM9, TM7SF2, TMCC2, TMEM141, TMEM144, TMEM147, TMEM151A, TMEM229A, TMEM45A, TMEM63A, TMT1A, TMTC2, TOGARAM1, TOMM34, TOMM7, TPM2, TPPP, TPPP3, TPST1, TRIM2, TRIM59, TSC22D4, TSGA10, TSPAN15, TSPAN18, TTC12, TTYH1, TTYH2, TTYH3, TUBB4A, TUBB4B, TUFM, TXLNB, UBE2D4, ULK2, UPK3BL1, UQCR10, UQCR11, URB1, URGCP, UROD, UROS, USH1C, USP2, USP31, USP5, VNN1, VOPP1, WDR49, WDR93, WFS1, WWC1, XCL1, YKT6, ZBTB16, ZC3HC1, ZDBF2, ZIC2, ZIC5, ZMYND12, ZNF423, ZNHIT1, ZP3

Column: 12672_2025_4271_MOESM2_ESM.docx-0-ARNTL2
Genes (24): ATOH7, BHLHE40, CHRM1, CIART, CRTC2, CRTC3, CSF2, CSNK1D, CSNK1E, IL6, JUN, NKX2-1, NLGN1, NMU, PAX4, PPP1CA, PPP1CB, PPP1CC, PRF1, RORA, RORB, RORC, SERPINE1, SIRT1

Column: 12672_2025_4271_MOESM2_ESM.docx-0-CUL1
Genes (24): CLDN4, CRTC1, CRX, CRY1, CST3, DBP, DRD2, DRD3, ELOVL3, JUND, KCND2, KCNH7, NOCT, NONO, PRKG2, PRMT5, PROK1, RBM4, RBM4B, SFPQ, SIAH2, SKP1, SMARCD3, SREBF1

Column: 12672_2025_4271_MOESM2_ESM.docx-0-CRY2
Genes (23): DDC, DDX5, DRD4, EP300, EZH2, F7, FBXL12, FBXW11, KCNMA1, KDM5A, NPS, NPY2R, NR1D1, PROK2, PROKR2, SIK1, SIN3A, SOX14, SPSB4, SRRD, TBL1X, TBL1XR1, TP53

Column: 12672_2025_4271_MOESM2_ESM.docx-0-HELZ2
Genes (24): ADA, DHX9, DRD1, DYRK1A, FBXL17, FBXL22, FBXW7, GHRH, HIF1A, KLF15, KLF9, KMT2A, LEP, NR1D2, NR1H3, PTEN, RELB, SETX, SUV39H1, SUV39H2, TGS1, UBA52, UBB, USP2

Column: 12672_2025_4271_MOESM2_ESM.docx-0-FBXL3
Genes (24): ADCY1, ADORA1, ADORA2A, EGR1, EGR3, FBXL6, FBXL8, GHRHR, GHRL, GSK3B, LGR4, MAGED1, MED1, MEF2C, OPN3, OPN4, PASD1, SFTPC, SIX3, TARDBP, THRAP3, TIMELESS, UBC, USP46

Column: 12672_2025_4271_MOESM2_ESM.docx-0-MEF2D
Genes (24): AANAT, ADIPOQ, ADRB1, AGRP, BMAL1, FAS, GFPT1, GNA11, GNAQ, HCRTR1, HCRTR2, HDAC3, MC3R, METTL3, MTNR1A, NAMPT, NCOA1, PIWIL2, PPARA, SLC6A4, SLC9A3, STAR, TOP2A, UBE3A

Column: 12672_2025_4271_MOESM2_ESM.docx-0-ID2
Genes (24): AHCY, AHR, ATG7, BTRC, CCAR2, HDAC1, HDAC2, HNF4A, HNRNPD, KDM2A, MTA1, MTTP, MYBBP1A, NCOA2, NCOA6, NR2F6, PPARG, PPARGC1A, PRKAA1, TH, TNFRSF11A, USP7, USP9X, ZFHX3

Column: 12672_2025_4271_MOESM2_ESM.docx-0-NCOR1
Genes (24): ARNT, ARNT2, ATF2, ATF4, AVP, CDK1, CHRNB2, HEBP1, HNF1B, HNRNPU, KLF10, MAGEL2, NAGLU, NFIL3, NGFR, NMS, NPAS2, OPN5, PDE6B, PRKAA2, PRKCG, TOP1, TPH1, TPH2

Column: 12672_2025_4271_MOESM2_ESM.docx-0-PER1
Genes (24): ATF5, BHLHE41, BTBD9, CARM1, CHD9, CIPC, CLOCK, CREB1, HOMER1, HS3ST2, MAPK10, MAPK8, MAPK9, NOS2, NR3C1, NRIP1, NTRK1, PER2, PER3, PRKDC, PROX1, PSPC1, TYMS, UTS2

Column: 12672_2025_4271_MOESM2_ESM.docx-0-RAI1
Genes (22): CARTPT, CAVIN3, CDK4, CPT1A, CREBBP, CREM, CRH, HTR7, ID3, ID4, MTNR1B, MTOR, NTRK3, OGT, OPRL1, PHLPP1, PML, PTGDS, ROCK2, RPS27A, RXRA, UTS2R
